Paper: PMC12550191
Gene lists read by software from the paper's tables and supplementary files (Rummagene). Names were converted to human gene symbols, whatever the organism studied; row order is not kept.

Column: mmc1.xlsx-Table_S2-Unnamed_1
Genes (6): OR2W1, OR1A2, OR1A1, OR6A2, OR3A1, OR5M3
